Paper: PMC11323232
Gene lists read by software from the paper's tables and supplementary files (Rummagene). Names were converted to human gene symbols, whatever the organism studied; row order is not kept.

Column: v1.xml-Table_3-Gene
Genes (26): CCL2 CDKN1A CXCL1 CXCL8 IGFBP2 IGFBP4 IL1A IL1B IL6 INHBA KRT14 MITF MLANA MMP10 MMP12 MMP2 MMP3 MMP9 PAPPA PLAT SERPINE1 SPP1 TGFA TNC TP53 VCAM1
